Paper: PMC4315159
Gene lists read by software from the paper's tables and supplementary files (Rummagene). Names were converted to human gene symbols, whatever the organism studied; row order is not kept.

Column: 1471-2164-16-S1-S3.pdf-1-Gene_Name
Genes (42): ABL1, APBB2, APC, APEX2, APLF, APTX, ASNS, ATRIP, BAZ2A, CEP164, CLPB, DDB1, DFFA, DGKZ, DMAP1, EGF, EGFR, ERCC6, FANCA, GNL1, HELLS, INTS3, KLHDC3, KRABD2, LAMB2, MCM3, MCM7, MDC1, NASP, PARP4, PICK1, POLE, POLH, PPFIBP2, PXDN, RAD23A, RAD9B, RFC1, ROR2, SAXO6, SETX, SHPRH

Column: 1471-2164-16-S1-S3.pdf-2-SIRT1
Genes (10): ATP23, SMG1, TDG, TINF2, TOP2A, TOP3A, TYMS, UACA, UBR5, WRN
